Paper: PMC10273405
Gene lists read by software from the paper's tables and supplementary files (Rummagene). Names were converted to human gene symbols, whatever the organism studied; row order is not kept.

Column: v319.xml-Table_2-GENE
Genes (28): ALDH5A1 CNTNAP2 EGF GABBR1 GLRX3 HLA-F HTR1A HTR1B HTR1F HTR2A HTR4 HTR7 IFNG IL10 IL12A IL1B IL1RN NAT1 NAT2 PON1 PSMB9 RELN RORA SOD2 TAP2 TBXT TGFB2 VEGFA

Column: v319.xml-Table_3-GENE
Genes (29): ALDH5A1 CNTNAP2 EGF GABBR1 GLRX3 HLA-B HLA-F HTR1A HTR1B HTR1F HTR2A HTR4 HTR7 IFNG IL10 IL12A IL1B IL1RN NAT1 NAT2 PON1 PSMB9 RELN RORA SOD2 TAP2 TBXT TGFB2 VEGFA
